Paper: PMC5093337
Gene lists read by software from the paper's tables and supplementary files (Rummagene). Names were converted to human gene symbols, whatever the organism studied; row order is not kept.

Column: pai-1-260.nxml--Reagents_used_in_panel
Caption: with cytokines, cytokine receptors, migration, proliferation, chemokines, cytolysis, transcription factors, activation, and costimulation (see **Supplementary Table 2**)  Genes investigated by quantitative RT-PCRCSF2HP40, P40TNFbTNFcTNFaIL2RaCD122CD123CD124CD125CD126gp130CD127CD210CD212IL-18R1BGCANCCR1CD192CD193CD194CD195CD196CD197ITGAEIL-8R1IL-8R2CD183b, MIGRCRTH2, CD294MKI67CCL2MIP-1αMIP-1βRANTESMIGI-TACBLC, BCA-1GNLYCTLA3CTLA1CTSGTRYP2MET1PerforinARNTTBR2RORgTT-betCD38TIM-1TIM-3CD223PDCD1ICOSRANKOx40CD137, 4-1BBTRAILBAFFLIGHT
Genes (11): B3GAT1 CCR7 CD27 CD28 CD4 CD7 CD8A IL2 IL7R PECAM1 TNF

Column: pai-1-260.nxml--Unnamed_6
Genes (9): CCR10 CCR4 CCR6 CCR7 CD27 CD4 CD8A CXCR3 ICOS

Column: pai-1-260.nxml--Unnamed_7
Genes (8): CCR10 CCR4 CCR6 CCR7 CD27 CD4 CD8A CXCR3

Column: pai-1-260.nxml--Unnamed_8
Genes (10): CCR10 CCR4 CCR6 CCR7 CCR9 CD27 CD4 CD8A CXCR3 ITGAE

Column: pai-1-260.nxml--Unnamed_0
Genes (75): CCL3 CCL4 CCL5 CCR10 CCR2 CCR3 CCR4 CCR5 CCR6 CCR7 CCR8 CTLA4 CXCL10 CXCL11 CXCL13 CXCL8 CXCL9 CXCR1 CXCR2 CXCR3 CXCR4 CXCR5 CXCR6 EOMES FOXP3 GATA3 GZMA GZMB GZMH GZMK GZMM HAVCR1 HAVCR2 IL10 IL13 IL16 IL2 IL21 IL21R IL22 IL26 IL3 IL3RA IL4 IL5 IL6 IL6R IL6ST IL7R IL9 ITGAE LAG3 LTA LTB PCNA PRF1 PTGDR2 RORC SOCS1 STAT1 STAT3 STAT4 STAT5A STAT6 TBX21 TGFB1 TGFB2 TGFBR1 TGFBR3 TNF TNFRSF4 TNFRSF9 TNFSF10 TNFSF13B TNFSF14

Column: pai-1-260.nxml--Gene_Symbol
Genes (39): ARNT CCL2 CCL5 CCR1 CCR2 CCR3 CCR4 CCR5 CCR6 CCR7 CD38 CSF2 CTSG CXCL11 CXCL9 EOMES GNLY GZMA GZMM HAVCR1 ICOS IL10RA IL12RB1 IL2RB IL3RA IL4R IL5RA IL6R IL7R ITGAE LAG3 MKI67 PDCD1 TBX21 TGFBR3 TNFRSF11A TNFSF10 TNFSF13B TNFSF14
